Gene lists read by software from the paper's tables and supplementary files (Rummagene). Names were converted to human gene symbols, whatever the organism studied; row order is not kept.

Genes (27): FH SDHA DLST C1QBP TOMM40 DHODH MTCH2 ACAT1 SLC25A24 UQCRC1 NDUFV1 ACADVL HADHB SUCLG2 TOMM70 SLC25A13 PMPCA ACAD9 MRPL44 STOML2 NDUFA10 AIFM1 UQCRC2 ACADM DARS2 MRPS22 ETFA
Column: mmc1.pdf-0-Gene_Name

Paper: PMC11544177
